Paper: PMC7407030
Gene lists read by software from the paper's tables and supplementary files (Rummagene). Names were converted to human gene symbols, whatever the organism studied; row order is not kept.

Column: IJG2020-2061024.nxml--Gene_symbol
Caption: top ten hub genes in the PPI network were identified by the connectivity degree (**Table 2**)  The top 10 hub genes identified by the degree method of the plugin CytoHubba in Cytoscape softwareCDK1CCNB1CCNB2PBKASPMNDC80AURKATPX2KIF2CCENPF
Genes (10): KIF2C, CCNB2, AURKA, CDK1, PBK, CCNB1, CENPF, TPX2, NDC80, ASPM
